Paper: PMC11229512 (part 3 of 3)
Source: Rummagene, which extracts columns of genes from supplementary tables. Genes are given as human symbols even where the study used another organism, and not in the table's order.

Column: 41467_2024_50011_MOESM8_ESM.xlsx-Figure3C-Unnamed_0
Genes (12): MT-ATP6, MT-CO1, MT-CO2, MT-CO3, MT-CYB, MT-ND1, MT-ND2, MT-ND3, MT-ND4, MT-ND5, MT-ND6, NR4A2

Column: 41467_2024_50011_MOESM8_ESM.xlsx-Figure_4B-Unnamed_2
Genes (9): CHCHD1, MRPL15, MRPL28, MRPL3, MRPL37, MRPL49, MRPS15, MRPS17, MRPS22
